Paper: PMC12042191
Source: Rummagene, which extracts columns of genes from supplementary tables. Genes are given as human symbols even where the study used another organism, and not in the table's order.

Column: curr-urol-19-49.nxml-Table_1-Gene
Genes (6): BAK1 BAX CASP10 CASP8 CYCS GAPDH
